Paper: PMC10242342
Gene lists read by software from the paper's tables and supplementary files (Rummagene). Names were converted to human gene symbols, whatever the organism studied; row order is not kept.

Column: CAM4-12-11983-s002.doc-2-Gene
Caption: were purchased from RiboBio, all target sequences for the siRNAs are listed in Tables **S1**  Table S1. Table S2. Table S3. Table S4  Click here for additional data file
Genes (5): ANGPT2 ITGA5 VEGFA ANGPT1 FN1

Column: CAM4-12-11983-s002.doc-3-Antibodies
Caption: were purchased from RiboBio, all target sequences for the siRNAs are listed in Tables **S1**  Table S1. Table S2. Table S3. Table S4  Click here for additional data file
Genes (6): AKT1 ANGPT2 ITGA5 VEGFA ANGPT1 FN1
